Paper: PMC12790995
Gene lists read by software from the paper's tables and supplementary files (Rummagene). Names were converted to human gene symbols, whatever the organism studied; row order is not kept.

Column: mmc1.pdf-0-Unnamed_0; mmc7.pdf-6-Unnamed_0
Genes (38): SBK1, ANKS4B, NTAN1, ARL6IP1, CDR2, PARN, OTOA, LDAF1, SDR42E2, BFAR, BMERB1, IGSF6, GSG1L, XPO6, MOSMO, EEF2K, NOMO1, ABCC1, ABCC6, POLR3E, ZP2, SMG1, NDE1, MYH11, NOMO2, MPV17L, RRN3, MARF1, RPS15A, PDXDC1, UQCRC2, CRYM, DNAH3, PDZD9, VWA3A, METTL9, NOMO3, HS3ST2

Column: mmc1.pdf-1-SULT1A1; mmc7.pdf-7-SULT1A1
Genes (41): MAZ, KCTD13, SGF29, BOLA2-SMG1P6, DOC2A, ASPHD1, RABEP2, TUFM, FIMP1, APOBR, LAT, SULT1A2, EIF3C, NFATC2IP, ALDOA, SULT1A4, PPP4C, INO80E, QPRT, CD19, SPNS1, BOLA2, PAGR1, TAOK2, C16orf54, KIF22, TMEM219, HIRIP3, TLCD3B, ZG16, SEZ6L2, PRRT2, CDIPT, ATP2A1, NUPR1, IL27, SPN, SLX1B, SH2B1, ATXN2L, MVP

Column: mmc1.pdf-2-YPEL3; mmc7.pdf-8-YPEL3
Genes (21): ZNF785, ITGAL, BOLA2B, ZNF48, CD2BP2, MAPK3, CORO1A, ZNF771, DCTPP1, ZNF689, SULT1A3, ZNF688, SEPTIN1, GDPD3, TBC1D10B, ZNF768, ZNF764, SLX1A, SEPHS2, ZNF747, MYL11
